Paper: PMC13749161
Source: Rummagene, which extracts columns of genes from supplementary tables. Genes are given as human symbols even where the study used another organism, and not in the table's order.

Column: v1.xml-Table_1-Target
Genes (12): ADAM9, CD19, CD276, CEACAM5, DLL3, ERBB3, FOLR1, ITGA2, PTK7, ROR1, SLC34A2, TNFRSF17
